Paper: PMC9126809
Source: Rummagene, which extracts columns of genes from supplementary tables. Genes are given as human symbols even where the study used another organism, and not in the table's order.

Column: 41380_2022_Article_1441.nxml--Position
Caption: overall, verbal, or non-verbal scores. No associations passed the Bonferroni-adjusted p value cut-off of 1.0**2**  Top CpG sites (pmeta < 10−5), not significant after Bonferroni correction for multiple comparisons, from the meta-analysis of epigenome-wide association studies of overall, verbal and non-verbal cognitive skills in childhood and DNA methylation in cord blood9762166CYTH3RABGEF1SDC4RBM24TMEM120A979279TRIOBPERI3MIR655MMP25ICAM244191600GTDC1GPR132CWH43C1orf25GJB6
Genes (14): CWH43, CYTH3, ERI3, GJB6, GPR132, ICAM2, MMP25, QTMAN, RABGEF1, RBM24, SDC4, TMEM120A, TRIOBP, TRMT1L

Column: 41380_2022_1441_MOESM3_ESM.docx-5-Gene_d
Caption: The average cognitive skills scores across cohort methylation subsamples are reported in Supplementary Table **ST1**  Supplemental Tables
Genes (19): ARFGEF3, BMP6, CYTH3, FAM193A, GPR132, GUK1, MMP25, PLSCR3, QTMAN, RABGEF1, RREB1, RSPO4, SDC4, SEMA5B, SLC24A4, SLC29A1, TESC, TRIOBP, TRMT1L

Column: 41380_2022_1441_MOESM3_ESM.docx-7-Gene_d
Caption: The average cognitive skills scores across cohort methylation subsamples are reported in Supplementary Table **ST1**  Supplemental Tables
Genes (10): CDC7, CSTF2T, FAM193A, GUK1, NGDN, PRMT2, RTN4, SH3GL2, TH, ZNF598

Column: 41380_2022_1441_MOESM3_ESM.docx-9-Gene
Caption: The average cognitive skills scores across cohort methylation subsamples are reported in Supplementary Table **ST1**  Supplemental Tables
Genes (14): CYTH3, DMAP1, HOXA5, ITGAV, KIF13A, KRT20, PIP5K1C, RFX4, RSPO4, SFXN5, SIGLEC15, SS18L2, TTC24, TTLL8
